Gene lists read by software from the paper's tables and supplementary files (Rummagene). Names were converted to human gene symbols, whatever the organism studied; row order is not kept.

Genes (15): DSC2, DSG2, DSP, JUP, LMNA, MYBPC3, MYH6, MYH7, MYL2, MYL3, PKP2, RBM20, TNNI3, TNNT2, TTN
Column: v1.xml-Table_1-GeneSymbol

Paper: PMC5544589
